Source: Rummagene, which extracts columns of genes from supplementary tables. Genes are given as human symbols even where the study used another organism, and not in the table's order.

Genes (15): BDNF, CCL2, CCL5, IL10, IL17A, IL18, IL2, IL4, IL5, IL6, MIF, MMP9, NTF3, NTF4, TREM1
Column: 13148_2024_1714_MOESM1_ESM.pdf-2-Marker

Genes (16): BDNF, CCL2, CCL5, IL10, IL17A, IL18, IL2, IL4, IL5, IL6, MIF, MMP9, NTF3, NTF4, TNF, TREM1
Column: 13148_2024_1714_MOESM1_ESM.pdf-3-Marker; 13148_2024_1714_MOESM1_ESM.pdf-4-Marker

Paper: PMC11334360
